Paper: PMC11233483
Gene lists read by software from the paper's tables and supplementary files (Rummagene). Names were converted to human gene symbols, whatever the organism studied; row order is not kept.

Column: 12672_2024_1131_MOESM1_ESM.docx-2-
Genes (18): XIAP, AMER1, ATRX, BCOR, ARAF, SH2D1A, CCNB3, TAF1, RBM10, BTK, AR, MED12, KDM5C, STAG2, PAK3, GATA1, KDM6A, CRLF2

Column: 12672_2024_1131_MOESM1_ESM.docx-4-Gene
Genes (7): CTNNB1, CCNE2, TP53, RB1, STAT3, ARID2, KMT2C

Column: 12672_2024_1131_MOESM1_ESM.docx-6-Characteristics
Genes (18): STAT3, EZH2, CTNNB1, MDM4, SOX9, RB1, APC, CCNE2, JAK1, PIK3CG, RPTOR, CCND1, ARID2, KMT2C, CDK6, AKT2, KMT2D, AKT3

Column: 12672_2024_1131_MOESM2_ESM.xlsx-Mutation-Gene
Genes (397): EPHA5, LIG1, ARID1B, ABL2, RNF43, GATA3, FGF14, PRKCA, ERCC4, PRKCQ, FLT4, MYCN, CTNNA1, REL, CD79B, AMER1, PTEN, CCNE2, CBL, DTX1, RPTOR, PAX8, FANCE, JUN, RUNX1T1, MEF2B, UBR5, HSPA5, CASP8, HGF, CCNB3, CCNA1, NOTCH3, NTRK3, SRC, IL7R, MTOR, IDH1, MAP3K7, PSME2, CHEK1, ABCG2, KMT2C, AXIN1, SGK1, TPMT, NOTCH1, BLM, PDIA3, BRD4, U2AF1, RB1, TSHR, DCUN1D1, PALB2, ERCC3, ADAMTS18, PRKCG, FANCG, FGFR1, RAD52, CYP2C8, RICTOR, RET, CDK12, SYNE1, IGF1R, NFE2L2, CDK1, CALR, ATR, MCL1, CD79A, AKT1, EZH2, PIK3R3, H1-2, ARAF, PIK3CB, EP300, RAD51B, IRF4, MUTYH, FH, IKBKE, RAD51, SERPINB3, CDH1, TERT, STAT3, TENT5C, BTK, IDH2, SOX9, TSC1, FOXL2, SDHA, SF3B1, HSP90AA1, FGFR3, BTG2, VEGFA, NSD1, TET1, HSPA4, MAPK1, XIAP, MAX, TBX3, BCL9, FGF6, XRCC2, SH2D1A, SPEN, PTPRD, GRIN2A, BCL6, ADAMTS16, NOTCH4, RHOA, SERPINB4, BCOR, STAG2, ETV1, FANCL, CIC, PIK3C3, AXL, ADAMTS15, PPARG, RAF1, STK11, PRKDC, SMARCA4, CCNB1, FAT1, RAD50, IGF1, CANX, JAK3, CDK8, LYN, MUC6, ZNF217, INSR, ERCC5, GNAS, DDR2, KIT, PIK3CA, TET2, MYCL, CD70, ROS1, PGF, MYC, PBRM1, NTRK2, CDKN1A, EPHB1, MTHFR, MAP2K2, IKBKB, ERBB3, INPP4B, CDK2, RARA, FANCA, FAS, POLB, SDHD, FLT1, MDM4, RXRA, POLE, KDM5A, FLCN, RECQL4, ERBB2, FBXW7, ARID1A, PRKN, GNA13, BIRC3, BRCA2, TAPBP, AR, MUC16, CDC73, GSK3B, FLT3, CD19, NBN, LRP1B, MAPK3, ATRX, MEN1, CYP2D6, NF1, SOX2, CREBBP, FGF1, KDR, GATA1, MED12, TGFBR2, PMS1, CDK6, PIM1, PDGFRB, SPOP, TSC2, SETD2, BCL10, CDK9, ESR1, FGF10, NTRK1, PSMB8, ABL1, BRCA1, POLD1, H1-4, BARD1, RAD54L, ESR2, SYK, ASXL1, WT1, ADGRA2, TEK, CCND2, CD58, LMO1, FOXP1, CTNNB1, ALK, LCK, PMS2, MSH6, RUNX1, PTPN11, CCNE1, DNMT3A, PRKCI, ADAMTS13, PAK3, PIK3R2, NF2, CUL3, FUBP1, EPHA7, BIRC2, TAP1, RAD51D, ETV4, NEFH, SDHC, GNA11, EPHA3, KEAP1, TNFAIP3, ADH1C, IKZF1, CARD11, USH2A, PIK3R1, CYLD, HNF1A, JAK1, CCNH, EPHA2, PDGFRA, KRAS, FANCD2, CRKL, FGFR2, ADAMTS6, CDKN1B, PIK3C2B, CDK7, ERG, MLH1, DICER1, ADAMTS1, CCND3, CSF1R, CTCF, IGF2, FGF19, APC, CEBPA, MSH2, SOCS1, TNFRSF14, KMT2D, CTLA4, GATA2, SMO, KDM5C, CYP2B6, CHEK2, AURKA, PIK3CG, FANCF, MDM2, MALT1, PDCD1, DPYD, HIF1A, BMPR1A, ADAMTS9, PAX5, XPO1, TNFSF11, SDHB, PTCH1, FGF3, KAT6A, NRAS, SMAD3, PIK3CD, KDM6A, BRAF, AXIN2, DOT1L, TP53, ADAMTSL1, BUB1B, HR, BAP1, NFKBIA, RBM10, PTGS2, TOP1, FCGR2B, MET, CYP3A4, DAXX, PSMB9, IL6, CDK5, AKT3, EGFR, PRDM1, VEGFB, HSP90AB1, MRE11, FANCC, PTPRT, PPP2R1A, MAP2K1, ERBB4, NFKB1, IRS2, FGF23, IRS1, CD274, GREM1, CCNB2, NOTCH2, NPM1, KMT2A, PDCD1LG2, ATM, UGT1A1, ARID2, PARP1, CDK4, CDKN2A, TAF1, MAP3K1, FRG1, TAP2, PIK3C2G, CRLF2, TNF, PRKCB, FGFR4, GNAQ, SUFU, E2F3, MYD88, BRIP1, LIG3, MITF, TYMS, NKX2-1, EPCAM, SMAD2, SMARCB1, AURKB, ERCC2, PRKAR1A, RAD51C, JAK2, MUC4

Column: 12672_2024_1131_MOESM2_ESM.xlsx-Mutation-Gene_ID
Genes (395): EPHA5, SMARCA4, MITF, ESR1, GSK3B, CTCF, CIC, PMS1, SPEN, MCL1, ADGRA2, CCND2, AR, NKX2-1, XIAP, PRKCB, EZH2, GREM1, FANCL, CYP2B6, CCNB3, FANCG, TENT5C, GNA11, NOTCH2, TNFRSF14, CYLD, CDK12, PTCH1, PALB2, PRKCG, FLT4, PRKDC, SGK1, TNFAIP3, ADAMTS9, AKT3, GNA13, MAPK3, CD79A, PIK3CA, ADAMTS18, PRKAR1A, RNF43, BIRC3, CYP2C8, H1-2, INPP4B, ATM, PDCD1, CDK7, RAD51B, CUL3, FGF6, CSF1R, FGF1, ERBB2, RB1, SMARCB1, AXL, TOP1, PIK3CD, CEBPA, ADH1C, EPCAM, CANX, LRP1B, BLM, ESR2, TPMT, UBR5, KMT2C, IDH2, XPO1, ABL1, PIM1, TP53, MDM2, NRAS, NOTCH1, FLT1, JUN, RBM10, INSR, MAP3K7, POLB, SDHB, AURKA, XRCC2, ETV1, U2AF1, ARID1A, NFKB1, CDK6, FGFR2, ARID1B, SDHA, BCL6, POLD1, TNFSF11, CCNB1, IGF1, PMS2, AXIN1, BTK, TSC2, STAT3, PAX5, CD19, EPHA7, SMAD2, MAX, CDK4, PSMB9, RAD51, ADAMTS1, PIK3C2G, HSPA5, ADAMTSL1, EPHA3, SDHD, FOXP1, PTEN, BRAF, RPTOR, DCUN1D1, UGT1A8, BCL10, NFKBIA, NTRK2, DPYD, SYK, PIK3R1, ERBB3, SRC, FGF23, ADAMTS15, JAK2, BAP1, NSD1, MAP2K1, PDIA3, CDC73, CD58, FANCD2, PRKN, PIK3R3, NTRK1, ADAMTS16, PIK3C2B, NOTCH4, RAF1, CDK1, AXIN2, RECQL4, USH2A, MUC6, CRLF2, ARID2, MDM4, MYC, FOXL2, APC, GATA1, REL, CD274, ABCG2, KMT2A, TYMS, RAD51D, SERPINB4, FLT3, LMO1, HGF, ETV4, H1-4, SOCS1, ARAF, GRIN2A, IRS2, CREBBP, CCNA1, SMO, PTPRD, RICTOR, TSC1, MYD88, CTNNA1, FBXW7, MED12, SOX2, KDM5A, AMER1, PDGFRA, FANCF, KDR, IRF4, PBRM1, CCNE1, RUNX1T1, NFE2L2, BARD1, TAP2, BRD4, BRCA1, MTOR, PSMB8, MRE11, MSH2, DDR2, BTG2, MAPK1, SERPINB3, GATA2, PIK3R2, MTHFR, KEAP1, FGF14, ERCC3, FGF3, SETD2, CDK2, FGF10, IL7R, STAG2, CARD11, NF2, EPHA2, TET1, SOX9, FLCN, HSP90AB1, TET2, BMPR1A, SH2D1A, CALR, PDCD1LG2, IKZF1, MET, EP300, AKT1, TERT, CTLA4, VEGFB, ERBB4, KDM6A, HSP90AA1, FAS, TAF1, ATR, CTNNB1, TAP1, BUB1B, TBX3, TNF, PDGFRB, RET, CYP3A4, MUC4, MALT1, CDK9, HR, MLH1, LIG3, JAK1, IRS1, MUC16, TSHR, KRAS, MYCL, CD70, FANCC, HNF1A, EGFR, PRKCQ, IDH1, PAK3, ABL2, FUBP1, IKBKB, POLE, CHEK2, RAD50, MSH6, ERCC2, ADAMTS6, BIRC2, ALK, FH, FANCA, ADAMTS13, EPHB1, CDKN1B, CDKN1A, FANCE, ASXL1, VEGFA, RHOA, MYCN, BRIP1, WT1, STK11, CDK8, DAXX, TAPBP, FGFR1, PPP2R1A, CDKN2A, DICER1, NF1, KMT2D, CCNB2, PRDM1, NBN, FCGR2B, PRKCA, SDHC, MEN1, CCNH, LYN, LIG1, PTPRT, TGFBR2, RAD54L, CRKL, CYP2D6, MAP2K2, GATA3, KAT6A, NPM1, CDH1, NOTCH3, FAT1, MAP3K1, FGF19, ZNF217, RUNX1, PPARG, JAK3, CDK5, E2F3, ERCC4, ERCC5, CCND3, HIF1A, GNAQ, PIK3C3, PGF, PRKCI, BCL9, IGF2, IL6, KDM5C, RXRA, SMAD3, CASP8, SF3B1, GNAS, AURKB, CBL, PARP1, PIK3CG, PSME2, MUTYH, DOT1L, SYNE1, PTPN11, ERG, SPOP, RAD51C, BRCA2, LCK, DNMT3A, TEK, FGFR3, CD79B, NTRK3, PTGS2, FRG1, RAD52, PAX8, HSPA4, NEFH, FGFR4, SUFU, PIK3CB, ATRX, CCNE2, ROS1, CHEK1, BCOR, IGF1R, DTX1, KIT, RARA

Column: 12672_2024_1131_MOESM2_ESM.xlsx-CNV-Gene
Genes (174): AKT3, IGF1, TBX3, JAK3, BIRC3, E2F3, BTG1, ZNF217, ASXL1, ETV4, CIC, AKT1, TAP2, GNAS, FGF14, HSP90AA1, TNFSF11, TPMT, PARP1, RECQL4, GNA13, HSP90AB1, MDM4, NBN, PIM1, CCNE1, FGF19, LYN, LIG3, CUL3, RAD51C, AXL, CD70, PDCD1, JAK1, NTRK1, SMARCB1, RNF43, UGT1A1, TAP1, PSMB8, POLB, CDC73, GATA3, AKT2, H1-4, USH2A, PRKAR1A, RAD51B, CCNE2, SGK1, RUNX1T1, RAC1, PTGS2, NOTCH2, PRKCA, BRD4, IRF4, FGF4, RARA, FAS, NF1, DNMT3A, ESR2, IRS1, CDH1, IKBKE, BCL2L1, BRCA2, SPOP, GNA11, ERBB2, RPTOR, AXIN2, PGF, MAX, NOTCH4, SMAD2, FANCE, KAT6A, MEF2B, TSHR, CDKN2A, CD79B, ABL2, FGFR1, NOTCH3, RAD51D, HNF1A, TAPBP, ADGRA2, SYNE1, BTG2, FGF3, FCGR2B, EGFR, RET, MYCN, PRKCG, PRKDC, IDH1, PTPN11, DPYD, TNF, AURKA, PTPRT, STAT3, DDR2, PIK3C3, SDHC, TENT5C, BRIP1, UBR5, CDKN2B, ERCC1, PRKCQ, CDKN1A, CCND3, IL6, DTX1, SOX9, DAXX, TYMS, PIK3C2B, FH, IKZF1, H1-2, TNFAIP3, ROS1, BRCA1, TOP1, VEGFA, PRDM1, CD58, MCL1, CDK1, CYLD, ALK, FLT1, BCL9, PSMB9, MAP2K2, PMS2, CASP8, ERCC2, CALR, SRC, PSME3, ERBB4, EP300, INSR, CARD11, ETV1, DICER1, UBE2K, LIG1, ESR1, POLD1, CYP2B6, PIK3R2, CTLA4, RB1, CCND1, MYC, PPP2R1A, CCNA1, ERCC5, BARD1, CD79A, IKBKB, EPHA7, BIRC2, PHOX2B, CDK12
